Source: Rummagene, which extracts columns of genes from supplementary tables. Genes are given as human symbols even where the study used another organism, and not in the table's order.

Genes (14): CCL2, CCL5, CXCL10, IL10, IL13, IL15, IL17A, IL2, IL4, IL5, IL6, IL7, IL9, VEGFA
Column: jfb-14-00505.nxml--Analyte
Caption: release tissue repair and inflammatory mediators through multiparametric in vitro assessment, as shown in **Table 1**  In vitro release of biological mediators in culture media by L-PRF and Alb-PRF membranes (n = 5) after seven days of incubationVEGFPDGF-BBbFGFG-CSFGM-CSFIL-1βIL-6TNFαIFNyIL-8IL-13IL-15IL-7IL-12p70IL-17AIL-9IL-5IL-2IL-1RAIL-4IL-10RANTESEotaxinIP-10MIP-1bMIP-1aMCP-1

Paper: PMC10607814
